Paper: PMC5219757
Source: Rummagene, which extracts columns of genes from supplementary tables. Genes are given as human symbols even where the study used another organism, and not in the table's order.

Column: 12864_2016_3434_MOESM3_ESM.xls-Table_S7_-_PPI_overlap-Bait_Gene_Name
Genes (15): BACH1, BHLHE40, CEBPB, ELK1, GTF2B, GTF2F1, MAX, MAZ, MXI1, RAD21, RFX5, SIN3A, TAL1, USF2, ZNF143

Column: 12864_2016_3434_MOESM3_ESM.xls-Table_S7_-_PPI_overlap-Prey_Gene_Name
Genes (16): CBX3, E2F6, HDAC1, HDAC2, NFE2, POLR2A, RAD21, RFX5, SAP30, SIN3A, SMC3, TAL1, TRIM28, UBTF, USF1, ZBTB7A

Column: 12864_2016_3434_MOESM4_ESM.csv--RF_Random_Forest_prediction_accuracy
Genes (29): ATF1, BHLHE40, CEBPB, CREB1, E2F6, ELF1, ETS1, FOS, GABPA, JUN, JUNB, JUND, MAX, MAZ, MEF2A, MXI1, MYC, NFYB, NR2C2, NR2F2, SP1, SP2, SRF, STAT1, STAT2, TF, USF1, YY1, ZNF143
